Paper: PMC11263550
Gene lists read by software from the paper's tables and supplementary files (Rummagene). Names were converted to human gene symbols, whatever the organism studied; row order is not kept.

Column: 12276_2024_1245_MOESM1_ESM.pdf-0-METTL3
Genes (12): YTHDC1 YTHDF2 IGF2BP1 GAPDH DSPP YTHDF1 DMP1 YTHDC2 IGF2BP2 YTHDF3 IGF2BP3 RUNX2
